Paper: PMC9614164
Source: Rummagene, which extracts columns of genes from supplementary tables. Genes are given as human symbols even where the study used another organism, and not in the table's order.

Column: Table1.csv--Unnamed_0
Caption: Click here for additional data file
Genes (265): AAMDC, ABLIM3, ACAA2, ACAD11, ACADL, ACADM, ACAP1, ACAT1, ACKR4, ACOXL, ACSM5, ADAM8, ADAT2, ADCY5, AGMAT, AKR7A3, ALDH3A2, ALDH6A1, ALDH7A1, ALDH9A1, ALDOC, ALOX5, ALPL, AMIGO2, AMPD3, ANG, ANGPT2, ANKRD22, APBA2, APLN, AR, ARHGAP11B, ARHGAP32, ARHGAP42, ARHGAP9, ARSD, ARSL, ASPA, AURKB, BCAT1, BHMT2, BIN2, C6orf141, CABP1, CALD1, CALM3, CAPN13, CARMIL2, CAT, CCDC89, CCND1, CD19, CD2, CD200R1, CD22, CD33, CD37, CD48, CD53, CD84, CD86, CDKL1, CELF2, CEP128, CFDP1, CGAS, CHRNA6, CLDN10, CLIC4, CLIP4, CLVS2, CR2, CSKMT, CSPG4, CWH43, CYB5A, CYP11A1, CYP2J2, CYTIP, DAB2, DARS1, DAZ2, DDAH1, DIRAS2, DMGDH, DOCK2, DPP4, DUSP26, EDNRB, EFHD1, EGLN3, EHHADH, EIF2B2, EMB, ENO1, ENPEP, EPB41L4A, EPHB2, ESM1, ETFB, F8, FABP7, FAHD1, FAM13A, FAM9C, FANCD2, FBXO17, FBXO3, FBXO41, FCMR, FCRL1, FCRL5, FCRLA, FGGY, FLT1, FMNL1, FRMD3, FRZB, FTO, GABRB3, GALNT14, GATM, GBP5, GHR, GIT2, GLG1, GLYATL1, GNA15, GNE, GOLIM4, GOT1, GPR174, GUCY1B1, HAAO, HCST, HIBCH, HIPK2, HK3, HMGA1, HMSD, HPN, HSD17B14, HSH2D, HYAL1, IL10, IL10RA, IL2RA, IMPA2, INPP4A, INSR, IRF4, ITGA6, ITGAX, KANSL1L, KCNE3, KCNJ3, KCNN4, KIF5A, KLHL6, KLRF2, KSR2, LCP2, LDB2, LTO1, MAOB, MAP7, MAPRE2, MAPT, MAST4, MCAM, MCOLN2, MEI1, MIXL1, MORC1, MSRA, MTCP1, MXI1, NADK2, NCF4, NCK2, NCKAP1L, NDRG2, NFIA, NFIB, NOD2, NPR3, NRG3, NUP210, NYAP2, OSBPL1A, P2RX5, PACC1, PAX5, PCBP1, PDE9A, PDK2, PGRMC1, PHKA2, PI3, PIMREG, PLIN2, PLPP3, PLSCR4, POU2AF1, PPP1R36, PRELID2, PRR5L, PRUNE2, PTPN22, PTPN7, PYGO1, RAC2, RCAN1, RHOH, SALL1, SASH3, SEMA5B, SEMA6A, SGCB, SHMT1, SLAMF7, SLC16A2, SLC22A11, SLC25A23, SLC28A3, SLC37A4, SLC6A3, SLPI, SMPDL3A, SOX13, SP140, ST18, ST6GALNAC5, STK4, SYNGR3, TBL1X, TCEA3, TESPA1, TIFAB, TLR3, TLR6, TM4SF20, TMEM176A, TMEM176B, TMEM220, TMEM37, TNFRSF13B, TNS1, TPRG1L, TRABD2B, TRAF3IP3, UBA5, UBASH3A, UFSP2, VEGFA, VHL, WDR72, WLS, ZBTB20, ZCCHC18, ZNF101, ZNF215, ZNF395, ZNF704, ZNF738
